Paper: PMC9701395
Gene lists read by software from the paper's tables and supplementary files (Rummagene). Names were converted to human gene symbols, whatever the organism studied; row order is not kept.

Column: 12906_2022_Article_3769.nxml--Gene
Caption: was > 4.52 kcal/mol. The molecular dockings of β-sitosterol and VEGFA (PDB ID: 1VPF), NOS**3**  Binding energy of β-sitosterol to targets in PPI networkVEGFANOS3JUNPTGS2SLC6A3BCL2L1PRKACACASP9BAXF2
Genes (57): ACHE, PAQR6, ESRRG, CASP3, SLC6A4, SCN5A, F2, CASP9, CHRM4, PDE3A, BCL2L1, DPP4, RXRA, CHRM2, MAOA, PIM1, CTRB1, PTGS1, PTPN22, DRD1, VEGFA, LTA4H, GABRA2, BAX, GABRA5, KCNC2, TGFB1, TOP2A, ADRA2B, PRKACA, HTR2A, CASP8, CHRM3, F9, BCL2, MAOB, CHRNA7, PIK3CG, OPRM1, CHRNA2, NAPA, ADRA1A, ADRA2A, NOS3, PLAU, ADRA1B, CHRM1, JUN, PTGS2, PON2, ADRB2, NCOA1, SLC6A2, GABRA1, SLC6A3, GABRA3, ATP1A1

Column: 12906_2022_Article_3769.nxml--Target
Caption: was > 4.52 kcal/mol. The molecular dockings of β-sitosterol and VEGFA (PDB ID: 1VPF), NOS**3**  Binding energy of β-sitosterol to targets in PPI networkVEGFANOS3JUNPTGS2SLC6A3BCL2L1PRKACACASP9BAXF2
Genes (10): JUN, CASP9, BAX, SLC6A3, PTGS2, NOS3, F2, BCL2L1, PRKACA, VEGFA
